Paper: PMC11681108
Gene lists read by software from the paper's tables and supplementary files (Rummagene). Names were converted to human gene symbols, whatever the organism studied; row order is not kept.

Column: 41598_2024_Article_79018.nxml-Table_1-Gene
Genes (15): CACNA1S, CFTR, CYP2B6, CYP2C19, CYP2C9, CYP2D6, CYP3A5, DPYD, G6PD, IFNL3, NUDT15, RYR1, SLCO1B1, TPMT, UGT1A1

Column: 41598_2024_Article_79018.nxml-Table_2-Gene
Genes (17): CACNA1S, CYP2A6, CYP2B6, CYP2C19, CYP2C9, CYP2D6, CYP3A4, CYP3A5, DPYD, G6PD, IFNL3, NAT2, NUDT15, SLCO1B1, TPMT, UGT1A1, VKORC1

Column: 41598_2024_79018_MOESM1_ESM.xlsx-S3-Unnamed_4
Genes (28): ABCG2, ADD1, ADRB2, ALDH2, APOE, ATIC, CACNA1S, CES1, CFTR, CHRNA5, CYP2B6, CYP3A4, CYP4F2, DPYD, EPAS1, F5, FCGR3A, IFNL3, ITPA, KIF6, MTHFR, NUDT15, SCN1A, SLC19A1, SLCO1B1, UGT1A1, VKORC1, XRCC1

Column: 41598_2024_79018_MOESM3_ESM.xlsx-S5a-Supplementary_Table_S5_The_frequencies_of_the_identified_HLA_alleles_in_Thai_samples
Genes (20): HFE, HLA-A, HLA-B, HLA-C, HLA-DMA, HLA-DMB, HLA-DOA, HLA-DOB, HLA-DPA1, HLA-DPB1, HLA-DQA1, HLA-DQB1, HLA-DRA, HLA-DRB1, HLA-DRB3, HLA-DRB4, HLA-DRB5, HLA-E, HLA-F, HLA-G

Column: 41598_2024_79018_MOESM3_ESM.xlsx-S5b-Supplementary_Table_S5_The_frequencies_of_the_identified_HLA_alleles_in_Thai_samples
Genes (6): HLA-A, HLA-B, HLA-C, HLA-DQA1, HLA-DQB1, HLA-DRB1

Column: 41598_2024_79018_MOESM4_ESM.xlsx-S6b-Unnamed_6
Genes (72): ACE2, ACSL4, AGTR2, AIFM1, ALAS2, AR, ARAF, ASMT, ATP2B3, ATP7A, BMX, BRCC3, BTK, CA5B, CACNA1F, CDK16, CYBB, DGKK, DMD, EBP, ENOX2, F8, FLNA, G6PD, GABRE, GABRQ, GLA, GLRA2, GLUD2, GRIA3, HDAC6, HDAC8, HTR2C, IDH3G, IDS, IL2RG, IRAK1, KCND1, KDM5D, L1CAM, MAOA, MAOB, MAP3K15, NOX1, NR0B1, NSDHL, PCDH19, PDHA1, PDK3, PFKFB1, PGK1, PGRMC1, POLA1, RAB9A, RENBP, RGN, RPL10, S100G, SLC25A5, SLC25A6, SLC6A14, SLC6A8, SLC7A3, STK26, STS, SYN1, TLR7, TMLHE, UBA1, WAS, XIAP, XPNPEP2

Column: 41598_2024_79018_MOESM5_ESM.xlsx-S7-Supplementary_Table_S7_The_list_of_424_important_pharmacogenes_collected_from_various_resources
Genes (422): ABCA1, ABCB1, ABCB10, ABCB11, ABCB4, ABCB5, ABCB6, ABCB8, ABCB9, ABCC1, ABCC2, ABCC3, ABCC4, ABCC5, ABCC6, ABCG1, ABCG2, ABCG8, ABL1, ACADVL, ACE, ADD1, ADH1A, ADH1B, ADH1C, ADH4, ADH5, ADH6, ADH7, ADRA1B, ADRA2C, ADRB1, ADRB2, ADRB3, AGTR1, AGXT, AHR, AKR1D1, ALDH1A1, ALDH2, ALDH3A1, ALDH3A2, ALDH5A1, ALK, ALOX5, AMACR, AOX1, APOA1, APOA4, APOB, APOE, AQP4, ARID5B, ASS1, ATP7B, BCHE, BCR, BDKRB2, BDNF, BRAF, BRCA1, BRCA2, CACNA1C, CACNA1S, CACNB2, CASR, CBR1, CCDC6, CCND1, CD19, CD274, CD33, CDA, CES1, CES2, CETP, CFTR, CHRM3, CHST10, CHST11, CHST13, CHST2, CHST3, CHST4, CHST5, CHST6, CHST9, COL1A1, COMT, CPOX, CPS1, CPT2, CR1, CRHR1, CROT, CYB5R1, CYB5R2, CYB5R3, CYB5R4, CYP11A1, CYP11B1, CYP11B2, CYP17A1, CYP19A1, CYP1A1, CYP1A2, CYP1B1, CYP20A1, CYP24A1, CYP26A1, CYP27A1, CYP27B1, CYP2A13, CYP2A6, CYP2A7, CYP2B6, CYP2C18, CYP2C19, CYP2C8, CYP2C9, CYP2D6, CYP2E1, CYP2F1, CYP2J2, CYP2R1, CYP2S1, CYP2W1, CYP39A1, CYP3A4, CYP3A43, CYP3A5, CYP3A7, CYP46A1, CYP4A11, CYP4B1, CYP4F11, CYP4F12, CYP4F2, CYP4F3, CYP4F8, CYP4Z1, CYP51A1, CYP7A1, CYP7B1, CYP8B1, DBH, DCK, DHCR7, DHFR, DMD, DPYD, DRD1, DRD2, DRD3, DRD4, DRD5, EGFR, EPHX1, ERBB2, ESR1, ESR2, F2, F5, FCGR2A, FCGR2B, FCGR3A, FGFR1, FGFR2, FGFR3, FGFR4, FIP1L1, FKBP5, FLT3, FMO1, FMO2, FMO3, FMO4, FMO5, G6PD, GAA, GALNS, GLA, GLCCI1, GNB3, GRK4, GRK5, GRM3, GSTA1, GSTA2, GSTA3, GSTA4, GSTM1, GSTM2, GSTM3, GSTM4, GSTO1, GSTP1, GSTT1, GSTT2B, HADHA, HADHB, HBB, HLA-A, HLA-B, HLA-DQA1, HLA-DQB3, HLA-DRB1, HMBS, HMGCR, HNMT, HPRT1, HSD11B2, HSD3B2, HTR1A, HTR2A, IDH1, IDH2, IFNL3, IFNL4, IL10, IL12A, IL12B, IL1B, IL23A, IL2RA, INPP1, JAG1, JAK2, KCNE1, KCNE2, KCNH2, KCNJ11, KCNQ1, KIF5B, KIT, KRAS, LDLR, LEP, LEPR, LMNA, LPL, LTC4S, MAOA, MET, MKI67, MLH1, MMP3, MOCS1, MS4A1, MT-ND1, MTHFR, MX1, MYCN, MYD88, NAGS, NAT1, NAT2, NECTIN4, NLRP3, NNMT, NOS3, NPM1, NPPB, NPR1, NQO1, NQO2, NR1I2, NR1I3, NR3C1, NR3C2, NRAS, NTRK1, NTRK2, NTRK3, NUDT1, NUDT15, OPRM1, OTC, P2RY1, P2RY12, PCSK1, PDGFRA, PDGFRB, PEAR1, PGR, PIK3CA, PML, POLG, POMC, PON1, POR, PPARA, PPARD, PPARG, PPOX, PPP2R2A, PRF1, PRKN, PROC, PROS1, PSMB8, PTGIS, PTGS1, PTGS2, RAB27A, RALBP1, RET, ROS1, RPL13, RYR1, RYR2, SCN1A, SCN1B, SCN2A, SCN2B, SCN3B, SCN4B, SCN5A, SERPINA1, SERPINC1, SH2D1A, SLC10A1, SLC10A2, SLC13A1, SLC15A1, SLC15A2, SLC16A1, SLC16A7, SLC19A1, SLC1A1, SLC22A1, SLC22A11, SLC22A12, SLC22A2, SLC22A3, SLC22A4, SLC22A5, SLC22A6, SLC22A8, SLC22A9, SLC28A1, SLC28A2, SLC28A3, SLC29A1, SLC29A2, SLC29A3, SLC31A1, SLC46A1, SLC47A1, SLC47A2, SLC5A6, SLC6A3, SLC6A4, SLC7A5, SLC7A7, SLCO1A2, SLCO1B1, SLCO1B3, SLCO2B1, SMN1, SMN2, SOD2, SPG7, SPP1, SSTR1, SSTR2, SSTR3, SSTR4, SSTR5, STX11, STXBP2, SULT1A1, SULT1A2, SULT1A3, SULT1B1, SULT1C2, SULT1E1, SULT2B1, SULT4A1, TAP1, TBXAS1, TCL1A, TGFB1, TGFB2, TGFB3, TGFBI, TNF, TNFRSF1A, TNFRSF1B, TNFRSF8, TP53, TPH1, TPH2, TPMT, TPP1, TTR, TYMS, UGT1A1, UGT1A10, UGT1A3, UGT1A4, UGT1A5, UGT1A6, UGT1A7, UGT1A8, UGT1A9, UGT2A1, UGT2B11, UGT2B15, UGT2B17, UGT2B4, UGT2B7, UGT8, UNC13D, VDR, VHL, VKORC1, XDH, XIAP, XRCC1, ZMPSTE24, ZNF423

Column: 41598_2024_79018_MOESM6_ESM.xlsx-S8a-Unnamed_5
Genes (384): ABCA1, ABCB1, ABCB10, ABCB11, ABCB4, ABCB5, ABCB6, ABCB8, ABCB9, ABCC1, ABCC2, ABCC3, ABCC4, ABCC5, ABCC6, ABCG1, ABCG2, ABCG8, ABL1, ACADVL, ACE, ADD1, ADH1A, ADH1B, ADH1C, ADH4, ADH5, ADH6, ADH7, ADRA1B, ADRA2C, ADRB1, ADRB2, ADRB3, AGTR1, AGXT, AHR, AKR1D1, ALDH1A1, ALDH2, ALDH3A1, ALDH3A2, ALDH5A1, ALK, ALOX5, AMACR, AOX1, APOA1, APOA4, APOB, APOE, AQP4, ARID5B, ASS1, ATP7B, BCHE, BCR, BDKRB2, BDNF, BRAF, BRCA1, BRCA2, CACNA1C, CACNA1S, CACNB2, CASR, CBR1, CCDC6, CCND1, CD19, CD33, CDA, CES1, CES2, CETP, CFTR, CHRM3, CHST10, CHST11, CHST13, CHST2, CHST3, CHST4, CHST5, CHST6, CHST9, COL1A1, COMT, CPOX, CPS1, CPT2, CR1, CRHR1, CROT, CYB5R1, CYB5R2, CYB5R3, CYB5R4, CYP11A1, CYP11B1, CYP11B2, CYP17A1, CYP19A1, CYP1A1, CYP1A2, CYP1B1, CYP20A1, CYP24A1, CYP26A1, CYP27A1, CYP27B1, CYP2A13, CYP2A6, CYP2A7, CYP2B6, CYP2C18, CYP2C19, CYP2C8, CYP2C9, CYP2D6, CYP2E1, CYP2F1, CYP2J2, CYP2R1, CYP2S1, CYP2W1, CYP39A1, CYP3A4, CYP3A43, CYP3A5, CYP4A11, CYP4B1, CYP4F11, CYP4F12, CYP4F2, CYP4F3, CYP4F8, CYP4Z1, CYP51A1, CYP7A1, CYP7B1, CYP8B1, DBH, DCK, DHCR7, DPYD, DRD1, DRD2, DRD3, DRD4, DRD5, EGFR, EPHX1, ERBB2, ESR1, ESR2, F2, F5, FCGR2A, FCGR3A, FGFR1, FGFR2, FGFR3, FGFR4, FIP1L1, FKBP5, FLT3, FMO1, FMO2, FMO3, FMO4, FMO5, GAA, GALNS, GLCCI1, GNB3, GRK4, GRK5, GRM3, GSTA1, GSTA2, GSTA3, GSTM2, GSTM3, GSTM4, GSTO1, GSTP1, GSTT2B, HADHA, HADHB, HBB, HLA-A, HLA-B, HLA-DQA1, HLA-DRB1, HMBS, HMGCR, HNMT, HSD11B2, HSD3B2, HTR1A, HTR2A, IDH1, IDH2, IFNL3, IL12B, IL1B, IL2RA, INPP1, JAG1, JAK2, KCNE2, KCNH2, KCNJ11, KCNQ1, KIF5B, KIT, LDLR, LEP, LEPR, LMNA, LPL, LTC4S, MET, MKI67, MLH1, MMP3, MOCS1, MS4A1, MTHFR, MX1, MYCN, MYD88, NAGS, NAT1, NAT2, NECTIN4, NLRP3, NNMT, NOS3, NPM1, NPR1, NQO1, NQO2, NR1I2, NR1I3, NR3C1, NR3C2, NTRK1, NTRK2, NTRK3, NUDT1, NUDT15, OPRM1, P2RY1, P2RY12, PCSK1, PDGFRA, PDGFRB, PEAR1, PGR, PIK3CA, PML, POLG, POMC, PON1, POR, PPARA, PPARD, PPARG, PPOX, PRF1, PRKN, PROC, PROS1, PSMB8, PTGIS, PTGS1, PTGS2, RAB27A, RALBP1, RET, ROS1, RPL13, RYR1, RYR2, SCN1A, SCN1B, SCN2A, SCN2B, SCN3B, SCN4B, SCN5A, SERPINA1, SERPINC1, SLC10A1, SLC10A2, SLC13A1, SLC15A1, SLC15A2, SLC16A1, SLC16A7, SLC19A1, SLC1A1, SLC22A1, SLC22A11, SLC22A12, SLC22A2, SLC22A3, SLC22A4, SLC22A5, SLC22A6, SLC22A8, SLC22A9, SLC28A1, SLC28A2, SLC28A3, SLC29A1, SLC29A2, SLC29A3, SLC46A1, SLC47A1, SLC47A2, SLC5A6, SLC6A3, SLC6A4, SLC7A5, SLC7A7, SLCO1A2, SLCO1B1, SLCO2B1, SOD2, SPG7, SPP1, SSTR1, SSTR3, SSTR4, SSTR5, STX11, STXBP2, SULT1A1, SULT1A2, SULT1B1, SULT1C2, SULT1E1, SULT2B1, SULT4A1, TAP1, TBXAS1, TGFB1, TGFB2, TGFB3, TGFBI, TNFRSF1A, TNFRSF1B, TNFRSF8, TP53, TPH1, TPH2, TPMT, TPP1, UGT1A1, UGT1A10, UGT1A3, UGT1A4, UGT1A5, UGT1A6, UGT1A7, UGT1A8, UGT1A9, UGT2A1, UGT2B11, UGT2B15, UGT2B4, UGT2B7, UGT8, UNC13D, VDR, VHL, VKORC1, XDH, XRCC1, ZMPSTE24, ZNF423

Column: 41598_2024_79018_MOESM6_ESM.xlsx-S8b-Unnamed_6
Genes (5): DMD, G6PD, GLA, MAOA, XIAP
